Gene lists read by software from the paper's tables and supplementary files (Rummagene). Names were converted to human gene symbols, whatever the organism studied; row order is not kept.

Genes (18): CCL19, CCL2, CCL20, CCL25, CCL4, CCL5, CCL7, CCR10, CXCL1, CXCL10, CXCL11, CXCL5, CXCL9, IL10, IL11, IL15, IL36A, IL4
Column: molecules-18-03841.nxml--Functional_Gene_Groupings_Gene_Name

Paper: PMC6269916
